Paper: PMC11162326
Source: Rummagene, which extracts columns of genes from supplementary tables. Genes are given as human symbols even where the study used another organism, and not in the table's order.

Column: v319.xml--siRNAs_used_in_this_study
Genes (6): OGG1 TDG MBD4 MUS81 SMUG1 DUT
